Paper: PMC7136968 (part 2 of 3)
Source: Rummagene, which extracts columns of genes from supplementary tables. Genes are given as human symbols even where the study used another organism, and not in the table's order.

Column: EMMM-12-e11466-s004.xlsx-GeneSets-CAF_down_-_breast_CAF_vs_mammary_fb_-_GSE20086
Caption: microarray data of CAFs or total stroma of various types of human cancer (see **Dataset EV2**)  Dataset EV2  Click here for additional data file
Genes (328): AASS, ABAT, ABCA6, ABCA8, ABCA9, ABCC3, ABCC9, ABCF2, ABHD17C, ACADL, ACKR3, ACSL5, ACSS3, ADAM33, ADAMTS15, ADAMTS5, ADCY3, ADD3, ADGRD1, ADH1B, ADM, AKAP12, AKR1C1, AKR1C2, AKR1C3, ALDH1A1, ANGPTL2, ANO4, APBB1IP, APOL6, ARHGAP20, ARHGAP28, ARHGAP6, ARHGEF4, ASPA, ATF5, ATOH8, ATP8B4, B4GALT1, BAMBI, BCHE, BDKRB2, BMP2K, BMP4, BOC, BRINP1, C11orf52, C1R, C1S, C1orf21, C3, CABLES1, CAMK1D, CAPN3, CCDC51, CCNL1, CD36, CDON, CELF2, CEMIP, CFB, CFD, CHRDL1, CLIC2, CLU, CNKSR2, CPZ, CREBRF, CRLF1, CTSF, CYP11A1, CYP1B1, CYP4X1, DAB1, DAPK1, DCLK1, DCN, DEPP1, DEPTOR, DGAT2, DHRS3, DMKN, DMRT2, DPP4, DYNC2H1, EEF1A1, EGFR, EMILIN2, EMP1, ENOX1, ENPP2, EPB41L3, ERFE, EVC2, EYA2, F3, FAM110B, FAM117B, FAM20A, FBLN1, FBLN2, FBLN5, FLRT3, FOXF2, FOXP2, FRAS1, FRAT1, FRMPD4, FZD1, FZD4, GABRA5, GABRB3, GABRE, GAS1, GAS7, GPC3, GREM2, GRTP1, GSDME, HCN1, HMOX1, HS2ST1, HTRA3, ID1, ID2, IFIT2, IFIT3, IGF1, IGFBP6, IL13RA2, IL15RA, IL1A, IL1R1, IL1R2, IL6R, IL7, INSYN1, IRAK3, ISLR, ITGA8, ITSN1, JADE2, JAK1, KCNA1, KCND2, KCNJ12, KCNS2, KITLG, KLF15, KLF3, KLF4, KLHL29, KLHL4, LAMC1, LIMS3, LMO3, LPAR1, LRP4, LRRC8D, LSM8, MAB21L3, MAF, MAGI1, MAN1C1, MAP3K8, MAP7D2, MASP1, MBNL2, MBNL3, ME3, MEDAG, MID1, MITF, MKNK2, MME, MTURN, MX2, MYC, MYO16, N4BP2L1, NAMPT, NAV2, NCALD, NFASC, NFIA, NFIL3, NLGN1, NPR1, NR2F2, NR3C1, NYNRIN, OAF, OGN, OSR1, OSR2, PAMR1, PCDH18, PCSK5, PCSK6, PDE1A, PDE1C, PDGFD, PENK, PI16, PIK3R1, PINLYP, PIP4K2A, PKDCC, PLCE1, PLCL1, PLCL2, PLD1, PLGLB1, PLGLB2, PLIN2, PLPP3, PNMA2, PODN, PPL, PPOX, PPP4R4, PROS1, PROSER2, PRPS1, PRR15, PRRT1, PRRX1, PRTFDC1, PRUNE2, PSG1, PSG2, PSG3, PSG5, PSG6, PSG9, PSMA5, PSMG4, PTCH1, PTGIS, PTGR3, RAI2, RALGPS2, RBMS3, RDH10, RELN, REV3L, RHOBTB3, RHOU, RIMS1, ROBO2, ROR1, RTKN2, RTP4, RUNX1T1, S100A10, S1PR3, SBSN, SELENOP, SEMA3C, SERP2, SERPING1, SGCG, SH2D4A, SHE, SIM1, SIX2, SLC16A5, SLC35E2B, SLC38A4, SLC39A8, SLC40A1, SLIT3, SMAD6, SMAD9, SMPDL3A, SNED1, SNX9, SOD3, SPATA22, ST6GALNAC3, STMN2, STS, SVEP1, SWAP70, SYNE2, SYNE3, TAFA2, TASOR2, TBC1D8, TGFBR3, TGIF1, THBD, THRB, THSD4, TMEM119, TMEM140, TMEM255A, TMT1A, TNFAIP2, TNNT3, TNXB, TP53I11, TRIM2, TRIM25, TSHZ1, TSHZ2, TSPAN11, TTC39C, TWIST2, TXNL1, USP44, USP53, VAPA, VEGFD, VIT, VPS13D, VTN, WEE1, XG, XPNPEP2, YPEL2, ZBTB44, ZFP36, ZFP36L2, ZMYND12, ZNF33B, ZNF521, ZNF704

Column: EMMM-12-e11466-s004.xlsx-GeneSets-CAF_up_-_prostate_CAF_vs_prostate_fb_-_GSE68164_prostate
Caption: microarray data of CAFs or total stroma of various types of human cancer (see **Dataset EV2**)  Dataset EV2  Click here for additional data file
Genes (241): ABCG1, ACTA2, ADA2, ADAM23, ADGRF5, ADH1A, ADH1B, ADIRF, AFAP1L2, AHNAK2, AK4, ALCAM, ALDOA, ALDOC, AMOT, AP1S2, APCDD1, AUTS2, B4GALNT1, BAALC, BACE2, BAIAP2, BCHE, BEND7, BEX1, CACNA1H, CADPS, CAVIN2, CBLN2, CCDC136, CCDC3, CCDC74A, CCDC85C, CDA, CDH10, CDH13, CDH6, CDKN2C, CDO1, CENPV, CFB, CHRDL2, CIB2, CKB, CNTNAP3, COL11A1, COLEC12, COLGALT1, CPE, CPXM2, CRIP2, CSDC2, CSPG4, CST1, CTXN1, CXCL12, DEPP1, DKK1, DMD, DPP7, EDNRA, EEF1A2, EFNB2, EHBP1L1, EIF1AY, ELAPOR2, ENO2, EPHA6, EPHB2, ERRFI1, FAF1, FAIM2, FAM162B, FAM43A, FAR2, FASN, FBXO32, FGF9, FLRT2, FMN2, FOXA2, FOXD2, GABRA2, GALNT13, GAPDH, GCA, GJC1, GNG2, GPC4, GPSM2, GTPBP6, GUCY1A1, H2AC18, HCLS1, HGF, HLA-A, HMGA1, HOXA5, HSD17B6, HSPA2, HSPB8, HTR2B, IGFBP2, IL1RAPL1, INMT, ISG15, ISL1, ITPKA, KCND2, KCNH2, KCNK2, KCNS3, KDM5D, KHDRBS3, KRT19, LEF1, LMOD1, LOXL4, LRFN5, LRIG1, LRRC17, MALL, MAOB, MBP, MEIS2, MET, MEX3B, MICAL2, MMP16, MMP23B, MOXD1, MYBL1, MYL9, MYOF, NEFM, NES, NEURL1B, NINJ2, NKX3-2, NLGN4Y, NOTCH3, NPY, NR3C2, NRP1, NT5DC2, NT5E, NTNG1, OLFML2A, PARM1, PCDH10, PDLIM3, PDLIM5, PGAP4, PHLDA2, PKDCC, PKM, PLAT, PLAU, PLCE1, PLEKHF1, PLPP2, PLPPR4, PNLDC1, POSTN, PPP1R12B, PPP1R14A, PPP2R2B, PRR16, PRSS12, PRSS3, PRUNE2, PTPRF, RAMP1, RASL12, RBPMS2, REEP2, RGS17, RGS4, RNASET2, RNF144A, RPS4Y1, RPS4Y2, RUNDC3B, SACK1D, SCARA3, SCD, SCN2A, SCRG1, SERPINA3, SFRP1, SLC14A1, SLC23A2, SLC29A4, SLC38A11, SLC44A2, SLC8B1, SLITRK4, SMTN, SNAPC2, SOBP, SORBS1, SSTR1, ST3GAL5, ST6GAL1, STAC, STING1, STMN2, STMN3, STXBP6, SUSD3, SYBU, SYNM, SYT1, TAGLN, TBX2, TCIM, TENM3, TGFB3, TGM2, TINAGL1, TKT, TMEFF2, TMEM100, TMEM158, TMEM256, TMEM35A, TMEM54, TNC, TNFAIP6, TPK1, TRPC6, TSC22D1, TSPAN7, TSPAN8, TUBB3, TWIST1, UCP2, ULBP1, WFDC1, XG, XKR6

Column: EMMM-12-e11466-s004.xlsx-GeneSets-CAF_down_-_prostate_CAF_vs_prostate_fb_-_GSE68164
Caption: microarray data of CAFs or total stroma of various types of human cancer (see **Dataset EV2**)  Dataset EV2  Click here for additional data file
Genes (277): ABCC6, ABHD5, ACKR3, ACKR4, ACSL5, ADAMTS1, ADAMTS5, ADAMTS9, ADGRG1, ADM, AKR1B1, ALDH1A1, ALDH1A3, ALKAL1, ALKAL2, ALPK2, ANGPT1, ANO1, ANXA3, AOX1, ARHGAP28, ASPA, ASS1, ATP8B4, B4GALT4, BDKRB1, BDKRB2, BMP2, BMP6, BPGM, BST1, BST2, BTBD3, C1QTNF1, C3, C3orf70, CABCOCO1, CADM1, CAND1, CARD9, CASP1, CCDC170, CCDC85A, CCND2, CD14, CD1D, CDK18, CEMIP, CFD, CGA, CHN1, CHRM2, CIBAR1, CLDN11, CLEC1A, CLIC6, CSMD2, CTSC, CXCL1, CXCL6, CYGB, CYP26B1, CYTL1, DENND1B, DENND2A, DOCK8, DSP, EBF3, ECM2, EFNA1, ELL2, EMILIN2, EPSTI1, ERICH5, ERVMER34-1, EXO5, FABP4, FAM117B, FAM89A, FBLN5, FGF2, FILIP1L, FLRT3, FOXF2, FOXQ1, FRAS1, FZD2, FZD4, GASK1B, GBP1, GGH, GLDN, GLIS3, GPNMB, GPR137B, GPRC5C, GREM1, HBD, HDIP1, HERC3, HINT3, HLA-DMA, HLA-DPA1, HS3ST3A1, HSPE1, ICAM1, ID1, ID2, IGF2, IGF2BP3, INKA2, INS-IGF2, IRAK3, IRX3, IVNS1ABP, JUP, KANK1, KIF26B, KISS1, KIT, KITLG, KLHL23, KRT7, KYNU, L1CAM, LACTB, LAMA4, LAMB1, LDB2, LGALS8, LHFPL6, LMCD1, LOXL3, LUM, LYPD1, MASP1, MCOLN2, MEDAG, MFAP2, MFAP5, MGP, MMP1, MMP10, MMP12, MMP3, MN1, MXRA5, MYO1B, NABP1, NAP1L3, NBPF3, NDFIP2, NDN, NET1, NLK, NR1H4, NTN4, NXT2, NYNRIN, OAF, OLFML3, OPN3, ORC3, OSTC, OXTR, P3H2, PAPLN, PAPPA, PAQR3, PCDHB2, PCSK1N, PDE3B, PDE4B, PDE8B, PEAR1, PENK, PGRMC2, PLAC8, PLAC9, PLEKHA6, PMEPA1, PNKD, PNMA2, POMC, PRDM1, PRDM8, PRICKLE2, PROM1, PROSER2, PRPS1, PRR5L, PRXL2A, PSG1, PSG2, PSG3, PSG4, PSG5, PSG6, PSG7, PSG9, PTDSS1, PTGR2, PTN, RAB27B, RAB8B, RAPH1, RARS2, RASGRP1, RASL11B, RASSF1, RBP1, RCAN1, RDH10, RECK, RGS2, RHOU, S100A4, SAMD11, SARM1, SBSPON, SC5D, SCUBE3, SELENOP, SEMA3E, SEMA4D, SERINC2, SERPINF1, SERPING1, SGCG, SHC3, SHOC2, SLC16A14, SLC1A1, SLC22A15, SLC22A4, SLC25A36, SLC2A12, SLC38A2, SLC38A4, SLC39A8, SLC40A1, SMYD3, SNRK, SPON1, SRGN, SRPX2, SSH2, STK38, STOX2, STXBP2, SULF2, TBX3, TCF12, TEK, TFAP2A, TIMP3, TM6SF2, TMEM170B, TMEM176A, TMEM176B, TMEM237, TMT1A, TP53I11, TRPV2, TSPAN13, UBASH3B, UGDH, USP46, USP53, UST, VGLL3, VTN, VWA5A, WNT5B, ZFHX2, ZNF365, ZNF394

Column: EMMM-12-e11466-s004.xlsx-GeneSets-CAF_up_-_lung_CAF_vs_lung_FB_-_GSE22862
Caption: microarray data of CAFs or total stroma of various types of human cancer (see **Dataset EV2**)  Dataset EV2  Click here for additional data file
Genes (233): ACOT4, ADAMTS12, ADAMTS16, AFAP1, AJUBA, AK5, ALDH1B1, ALPK2, ALPL, ALPP, AMIGO2, ANKH, ANKRD1, ANOS1, APBB1IP, APBB2, APCDD1L, ARHGEF28, B3GALT2, B4GALT4, BHLHE41, BRI3, BTLA, C1orf115, CALD1, CCL28, CCN1, CCN4, CD274, CD55, CDC26, CDK15, CHPF, CHRNA1, CHSY3, CITED2, CLIC3, CLN8, CLSTN2, CMKLR2, CNIH3, CNST, COL10A1, COL11A1, COX7A1, COXFA4L3, CPNE7, CPXM2, CRIM1, CSGALNACT1, CTHRC1, CXCL10, CYTH3, DDAH1, DOCK5, DSE, DYSF, EDEM1, EDIL3, EDN1, ENC1, ENTPD3, ENTPD7, EPHX3, EVA1A, EVA1C, EVI2A, EVI2B, FBN1, FCHSD2, FLI1, FLNA, FLNB, FMNL1, FNDC9, FOXE1, FRMD5, FRMD6, FSTL3, FZD2, FZD4, FZD7, GADD45B, GALNT10, GAS6, GBE1, GCNT4, GDNF, GGT5, GPR176, GPR68, GRAMD1B, GRAMD2B, GREM1, GRIA3, GRIK2, HBZ, HDAC9, HK2, HSD17B14, HSPA12A, HSPG2, HTR1D, ICAM1, IGFBP3, IGFBP7, IL1RAP, IL24, IL32, INHBA, IRS2, ITGA11, ITGB5, ITPRIP, KCNH1, KCNJ15, KCNJ6, KCNK2, KIAA1217, KIAA1549L, KIF26B, KLF5, KRT7, LACTB, LAMA1, LEP, LHFPL7, LIMK2, LIMS2, LMO7, LOX, LOXL2, LOXL3, LPXN, LRP12, MAFK, MAGI1, MAPK13, MCTP2, METRNL, MFAP5, MICAL2, MLPH, MME, MTMR10, MYO1D, MYO1E, NCALD, NDRG1, NMNAT2, NOC2L, NOX4, NPAS2, NTF3, NTM, NUAK1, OPTN, OR10H1, OR4N4, OR51I1, OR6B3, OR6V1, OR8I2, OR9A4, OSBPL10, OXTR, PCDHB3, PDCD1LG2, PDCL3, PDE3A, PDLIM2, PDLIM5, PEA15, PIGZ, PLK3, PLOD2, POMZP3, PPFIBP1, PPME1, PPP1R18, PRDM1, PRKCA, PRLR, PRR5L, PTPN22, PTPRB, PTPRF, PTPRM, PXDC1, RAET1L, RFTN1, RNF144B, RUNX1, SAMD3, SERF1A, SERPINB7, SERPINB8, SH3PXD2A, SH3RF1, SIK1, SIPA1L1, SLC16A3, SLC20A2, SLC22A15, SLC24A3, SLC2A1, SLC31A2, SLC36A1, SLC39A14, SLC9A7, SMYD3, SPHK1, SPRYD3, SRGN, ST6GALNAC5, SULF1, SYT14, TBC1D2, THBS2, TIAM2, TIMP3, TMEM130, TMEM200A, TNFRSF10D, TNFSF4, TNIP1, TOM1, TPM1, TRPV2, VDR, WIPF1, WWC2, WWC3

Column: EMMM-12-e11466-s004.xlsx-GeneSets-CAF_down_-_lung_CAF_vs_lung_FB_-_GSE22862
Caption: microarray data of CAFs or total stroma of various types of human cancer (see **Dataset EV2**)  Dataset EV2  Click here for additional data file
Genes (252): ABCA8, ABCC4, ABTB3, ACAD11, ACP3, ACP6, ADAMTS15, ADAMTS3, ADAMTS8, ADGRG6, AKAP6, ALDH1A3, ALDH2, ANK2, ANO4, APOBEC3F, AQP1, ARHGAP28, ARHGAP42, ARHGAP6, ASPA, ATP8A1, B3GALT1, BANF1, BCHE, BMP2, BMP4, BRINP3, BTBD8, C1orf21, CADPS, CAPS2, CAT, CCDC102B, CHEK2, CHRDL1, CKB, CLEC3B, CLU, COL14A1, COL4A5, COL4A6, CPM, CREB5, CROT, CTR9, CXCL12, CYP2S1, DCLK1, DIRAS1, DIRAS3, DPY19L3, DTNA, DUSP16, DZIP3, EML1, EPHA4, EYA4, FGF10, FGF14, FGFR4, FGL2, FHL1, FILIP1, FLRT3, FOXF1, FOXP2, GAL, GALNT12, GALNT18, GCNA, GCNT2, GDF10, GEMIN8, GHR, GK, GLCE, GLDN, GNG2, GPM6B, GPX3, GRK5, GRTP1, GTF2IRD1, GUCY1A1, GUCY1B1, H1-3, H1-6, H3C6, HIPK2, HLA-DMA, HMGCLL1, IGF2BP3, IGSF10, IL31RA, IL6R, ITGA7, ITPKB, JUP, KAZALD1, KCNH5, KCNJ11, KDM4D, KLF4, KLHL13, KLHL23, KLHL41, KREMEN1, LAMP5, LIFR, LIMD1, LPCAT1, LRCH2, LRFN5, LRIG1, LRRC49, MAN1C1, MANSC1, MAOB, MAP2K6, MASP1, MATN2, MBNL3, MDK, MED12L, MEIS2, MGST2, MID1, MIPEP, MMD, MPP1, NAP1L2, NCAM1, NDP, NFIA, NOVA1, NR1H3, NTS, NUDT10, OR5AK2, P2RY1, PALMD, PBX1, PCTP, PDE3B, PDK4, PGM5, PHYHD1, PLAT, PLCB1, PLCD4, PLP1, PPARG, PRKAA2, PRKAR2B, PRKX, PROS1, PRRC2B, PRSS35, PRUNE2, PTBP2, PTGER2, PTPN3, RAB11FIP1, RAB3D, RAPGEF4, RARB, RARRES1, RASL11A, RASL12, RGS2, RIDA, RNF128, RNF208, RORB, RPS6KA6, RRAD, S1PR3, SALL2, SAMHD1, SCARA3, SCN4B, SELENBP1, SEMA3B, SEMA3E, SEMA4B, SESN3, SIAE, SIPA1L2, SIX1, SLC18B1, SLC25A21, SLC51B, SLC6A15, SLC9A9, SLCO2A1, SLITRK6, SMAD3, SNCA, SNN, SOCS1, SOX5, SPON1, SPRR2D, SPRY1, SSBP2, SSH2, STKLD1, SYNE3, TACC2, TAF9B, TARS3, TAS2R31, TBX2, TBX3, TBX4, TCF12, TCIM, TEC, TEX15, TGFBR3, TIA1, TIMP4, TLCD4, TMEM100, TMEM131L, TMOD1, TMT1A, TMT1B, TNFRSF19, TNIK, TNXB, TOP1, TPPP3, TRAFD1, TRERF1, TRO, TSLP, TXNDC2, USP18, USP44, VAMP4, WDR17, WDR36, ZC4H2, ZNF107, ZNF280C, ZNF462, ZNF521, ZNF711, ZNF99, ZSWIM3

Column: EMMM-12-e11466-s004.xlsx-GeneSets-CAF_up_-_gastric_CAF_vs_gastric_fb_-_GSE62740
Caption: microarray data of CAFs or total stroma of various types of human cancer (see **Dataset EV2**)  Dataset EV2  Click here for additional data file
Genes (418): ABCB5, ACTL7B, ADAM12, ADAM33, ADGRL3, ADM2, AFF3, AHNAK2, AJAP1, ALOX5AP, ALPK3, ALX3, AMTN, ANGPTL1, ANKRD40CL, ANO5, ANOS1, ANXA13, ANXA8L1, AOC2, ARHGEF35, ASB5, ASB9, ASS1, ATP2A3, ATP4B, B3GNT4, B3GNT8, B4GALNT2, B4GALT6, BEAN1, BOLL, BRWD1, C10orf95, C11orf86, C1GALT1C1L, C1QL2, C20orf173, C4orf36, CA6, CA9, CABCOCO1, CABS1, CACNA1E, CADM1, CAPG, CARF, CCDC171, CCDC178, CCDC88B, CCKBR, CCL14, CCL21, CCM2L, CCN6, CCNI2, CD209, CD300LF, CD38, CD7, CD8B, CDHR4, CDKL2, CDON, CDRT15, CEBPE, CELSR1, CEMP1, CEP85L, CFH, CFHR3, CHAC1, CHRDL1, CHRM2, CHRM3, CLDN7, CLVS2, CMKLR1, CMKLR2, CNGA4, CNIH3, COL10A1, COL6A3, COL8A2, CPNE9, CXCL14, CYP24A1, CYP27C1, CYP4A22, CYS1, DCDC1, DCDC2, DCHS1, DDX43, DEF6, DEFB105B, DIO1, DLEC1, DMBX1, DMKN, DNAJC5B, DOC2A, DPP6, DSG2, ECM2, EFCAB10, EIF1AY, ENPP7, EPB41L4A, EPHA3, EPHB3, EPPIN, EPPK1, EYS, FAM3B, FAM3D, FBXW10B, FDCSP, FGFR2, FLRT2, FNDC1, FOXA2, FOXA3, FOXQ1, FOXR1, FRAS1, FXYD2, GAPDHS, GAS1, GDNF, GIMAP2, GJA10, GPC4, GPR153, GPR156, GPR87, GRID1, GRIK2, GRM7, GSDMA, GUCY1A1, GUCY1B1, H2BC26, H6PD, HAPLN1, HEMK1, HES2, HIPK4, HJV, HOXA10, HOXA6, HOXA7, HOXA9, HOXC12, HOXC13, HOXD12, HSD17B1, HSFX1, HTR2B, IDO1, IFI44L, IFI6, IFIT1B, IGF2, IGSF10, IGSF11, IL22RA1, IL36A, INHBE, IQCF5, IRX5, ITGB2, JAG2, KCND3, KCNH2, KCNH5, KCNN4, KCNT2, KCNV1, KDM5D, KIAA1217, KIF6, KIF9, KLHL10, KLK13, KLK3, KRT8, KRTAP12-4, KRTAP15-1, KRTAP26-1, KRTAP4-5, L3MBTL1, LAIR2, LAMC2, LAMP3, LAMP5, LDLRAD4, LMO1, LNX1, LPAR5, LRATD2, LRRC1, LRRC15, LRRC3, LRRC43, LRRC4C, LRRC61, LRRC74B, LRRIQ1, LRRK1, LRRN1, LRRTM2, LTC4S, LVRN, MAGEB4, MAP6, MAPK15, MAPT, MARCO, MBP, MCF2L, MCHR1, MECOM, MEGF6, MEIOB, MEP1B, MFAP2, MGAT5B, MS4A10, MS4A6A, MUC12, MX1, MYL10, MYO16, MYO18B, MYO5C, MYOZ1, NAALADL1, NEUROG1, NFATC1, NKX2-4, NLGN4X, NLGN4Y, NLRP12, NPTX2, NR5A2, NRP2, NTNG1, NTRK3, NYAP2, OAS3, ODF4, OPN5, OR13C4, OR4L1, OR52J3, OR5W2, OR8I2, P2RY12, P2RY14, PALM3, PCARE, PCDH10, PCDH11X, PCDHGA8, PCYT1B, PDE4D, PDZD2, PGLYRP3, PHYHIPL, PIK3CG, PKD1L3, PKP1, PLA1A, PLA2G10, PLA2G2A, PLA2G7, PLEKHS1, PLET1, PLSCR2, PLXDC2, PLXNA2, PLXNB3, PLXNC1, POM121L2, PPP1R14C, PRAMEF22, PRDM6, PRSS35, PRX, PTF1A, PTGDS, PTGFR, PVALEF, QNG1, RAB39B, RAG2, RANBP17, RET, RFLNA, RGN, RGS3, RGS8, RIPK3, RIPPLY3, RNF207, RNF213, ROR2, RPRM, RUNX3, S100B, SACK1C, SAMD15, SATB1, SAXO5, SC5D, SCP2D1, SCRG1, SCTR, SDR42E1, SDR9C7, SFMBT2, SFRP2, SGCD, SH2D3A, SH3BP2, SIDT1, SLC10A4, SLC22A16, SLC22A24, SLC34A2, SLC46A2, SLC6A15, SLC6A9, SLC8A2, SLCO4A1, SLFN14, SMC1B, SMPX, SNCAIP, SOHLH1, SORL1, SPANXB1, SPINK9, SPOCK3, SPRY3, SRARP, ST6GALNAC3, ST6GALNAC5, STON1-GTF2A1L, STRA6, SULF2, SULT1C3, SUSD4, SYBU, SYCE1, SYT9, TAS1R1, TBC1D28, TBC1D3B, TDO2, TDRD9, TEKTL1, TENM2, TENM3, TENM4, TFAP2A, TFAP2C, THBS2, THEM5, TLR5, TLR7, TMCC2, TMEM132B, TMEM144, TMEM154, TMEM169, TMEM26, TMEM37, TMEM72, TNFRSF25, TNFSF10, TNFSF8, TOX2, TP63, TRIM17, TRIM55, TRIM9, TSHZ2, TSPAN15, TSTD1, UBTFL1, UBXN10, ULBP1, UNC13C, UNC5B, UNC93A, USP9Y, UTS2, UTY, VLDLR, VMO1, VSNL1, VWDE, WNT1, XDH, XIRP2, ZCWPW2, ZDHHC22, ZFY, ZNF45, ZNF662, ZNF713, ZNF717, ZNF90, ZP4, ZSCAN21, ZYG11A

Column: EMMM-12-e11466-s004.xlsx-GeneSets-CAF_down_-_gastric_CAF_vs_gastric_fb_-_GSE62740
Caption: microarray data of CAFs or total stroma of various types of human cancer (see **Dataset EV2**)  Dataset EV2  Click here for additional data file
Genes (88): A1BG, A4GALT, ACAN, ACKR3, AK4, ANK3, AOX1, ARHGDIB, ARID5B, ATP13A3, BAMBI, BNIP3, C1orf54, CACNB2, CCDC3, CDA, CITED2, CITED4, CNN1, COL4A4, COL8A1, CPVL, CTSC, CYBA, CYTL1, DCBLD2, DDAH1, DUSP1, EBF1, ENG, EPB41L1, F3, FAM107B, FILIP1L, GMFG, H4C13, H4C2, HMGA1, HSBP1L1, ICAM2, IER3, IL4R, IL7R, ITM2A, LOXL3, LRRC32, MAP2K3, MEDAG, MTCH1, MYO1D, NDRG1, NEFL, NFIL3, NPAS1, NPPB, NUAK2, OASL, ODC1, OR4C11, OR6C75, PCDHB2, PDRG1, PLAC9, PMAIP1, PPIF, PPP1R3C, PRPS1, PRUNE2, RCAN1, RPSA, RTN1, SAR1A, SHISA3, SIVA1, SLC24A2, SNRPB, SOD2, SRGN, TBX2, TFPI, TFPI2, TM4SF1, TMEM204, TMEM98, TNFAIP2, TNIP1, UGCG, ZNF428

Column: EMMM-12-e11466-s004.xlsx-GeneSets-Tumor_Up_-_Lung_Cancer_Stroma_-_GSE22862
Caption: microarray data of CAFs or total stroma of various types of human cancer (see **Dataset EV2**)  Dataset EV2  Click here for additional data file
Genes (50): ADAM12, ASPN, CD79A, CDC20, COL11A1, COL1A1, COL1A2, COL3A1, COMP, CST1, CTHRC1, CXCL13, CXCL14, FAP, GREM1, H3C11, H4C13, IGFBP3, IGL, ITGA11, KIR2DL1, KRT6A, LCE5A, LRRC15, MFAP5, MMP1, MMP12, MMP14, MMP9, MTRF1L, MXRA5, OR2L3, OR2M5, OR4N2, PCP4, POSTN, RPS2, RPS4X, S1PR5, SENP5, SFRP2, SFRP4, SPP1, STEAP1, SULF1, THBS2, THY1, TUBA3E, UCHL1, VCAN

Column: EMMM-12-e11466-s004.xlsx-GeneSets-Tumor_Down_-_Lung_Cancer_Stroma_-_GSE22862
Caption: microarray data of CAFs or total stroma of various types of human cancer (see **Dataset EV2**)  Dataset EV2  Click here for additional data file
Genes (317): A2M, ABHD5, ABI3BP, ACADL, ACP5, ADGRF5, AGER, AGR3, AK1, ALDH1A1, ALOX5AP, ANKRD1, ANKRD29, ANKRD50, ANP32B, ANXA1, ANXA3, AQP4, ARHGAP21, ARHGAP29, ARHGEF12, ARHGEF26, ARHGEF6, ARPC1A, ATL3, ATP13A4, ATP1A1, ATP2B1, ATP8A1, ATXN3, BAZ2B, BKGD, BMP5, BMPR2, C4BPA, C7, CALCOCO2, CALCRL, CAMK2N1, CAPN2, CAT, CAV1, CCDC102B, CCDC59, CCDC68, CD36, CEBPZ, CEMIP2, CETN2, CFAP53, CFL2, CFLAR, CGNL1, CISD1, CLIC5, COX14, COX4I2, COX6B1, COX6C, CSNK2A2, CSPP1, CTNNAL1, CXCL17, CYB5A, CYB5B, CYBB, CYP4B1, DECR1, DENND4C, DHCR24, DICER1, DMTF1, DNAAF11, DNAJC21, DOCK4, DST, DYNLT1, DYNLT3, ECPAS, EDN1, EDNRB, EIF4EBP2, ELAPOR2, ELF1, EMP2, EPAS1, EPB41L2, EPB41L5, ETFRF1, ETS2, EXOC6, EZR, FABP4, FCN3, FILIP1, FLRT3, FNBP4, FTH1, FTO, FZD5, GINM1, GLIPR2, GMFG, GOT2, GPATCH11, GPRC5A, GTF2B, H2AZ1, HBB, HDHD2, HERC1, HGF, HIGD1B, HIPK3, HLF, HMGCS1, HNRNPH2, HPGD, HSD17B11, HSD17B4, HSD17B6, HSDL2, IFT57, IGSF10, IK, IL33R, ITGA8, ITGB6, JAML, JMJD1C, KAT6B, KCNJ15, KCNRG, KIF5B, LAMA3, LAMP3, LARP4B, LDB2, LGALSL, LIFR, LIMCH1, LMO3, LMO7, LNX2, LPL, LRP6, LRRFIP1, LTA4H, MAL2, MAOA, MARK3, MBIP, MFAP4, MKLN1, MPP3, MRPL41, MSANTD4, MSN, MTUS1, MYH10, MYO1B, MYO6, NCKAP5, NDNF, NDUFA1, NEBL, NEDD4L, NEDD8, NFIB, NFKBIA, NKTR, NOSTRIN, NSD3, NSRP1, NT5C2, NTN4, NUDT21, NXF1, OLR1, PAIP2, PAK2, PALMD, PAPSS2, PARP9, PATJ, PCYOX1, PDE1C, PDK4, PDLIM1, PEBP4, PECAM1, PGC, PHACTR2, PIBF1, PICALM, PIK3C2A, PIK3R1, PITPNB, PJA2, PLA2G10, PLA2G1B, PLCE1, PLEKHA1, PLEKHH2, PPARG, PPP2CB, PPWD1, PRDX6, PREX2, PRPF3, PSMB9, PSMC5, PTN, PTPN13, PTPN21, PTPRB, RAB11FIP1, RAB11FIP2, RAB14, RAB1A, RALGAPA2, RBM39, RBM6, RBMS2, RDX, RGCC, RGN, RGS5, RHOJ, RIMKLB, RNF19A, ROS1, RPL15, RTKN2, S100A10, SCAPER, SCD, SCEL, SCGB1A1, SCGB3A2, SCN7A, SECISBP2L, SELENBP1, SEMA6A, SERPINB1, SFTA2, SFTPC, SGK1, SGMS2, SH3BGRL2, SLC39A8, SLC40A1, SLC6A14, SLC6A4, SLCO2A1, SLK, SLPI, SLTM, SMIM19, SMURF2, SNX25, SPAG9, SPARCL1, SPATA6, SPRING1, SPTBN1, SRI, SRSF7, SRSF9, SSB, STAT3, STEAP4, STOM, STX12, SYNE1, SYNE2, TACC1, TAF13, TC2N, TCP11L2, TEK, TFPI, THOC2, TIMM23, TJP1, TM4SF1, TMEM100, TMEM245, TMEM87A, TNFSF10, TNNC1, TOX4, TREM1, TSPAN12, TSPAN13, TSPAN8, UACA, UBL3, UBR3, UFD1, UNC119B, UNC13B, URI1, UTRN, VEGFD, VPS4B, WARS1, WIF1, WWC2, YLPM1, ZBED5, ZC3H13, ZC3H7A, ZDHHC21, ZFAND5, ZMAT1, ZNF106

Column: EMMM-12-e11466-s004.xlsx-GeneSets-Tumor_Up_-_Prostate_Cancer_Stroma_-_GSE26910
Caption: microarray data of CAFs or total stroma of various types of human cancer (see **Dataset EV2**)  Dataset EV2  Click here for additional data file
Genes (180): ABCC4, ABCG1, ACP3, AGR2, AJAP1, AMACR, ANAPC16, ANKRD28, ANXA3, APBB2, AQP3, ARFGEF3, ARHGAP18, ASPN, ATP8B1, BEND4, BMPR1B, C1orf116, CDH1, CDH11, CDK13, CLDN1, CLDN23, CLIC5, CNTNAP2, COL3A1, CSGALNACT1, CTHRC1, CUX2, CXADR, CYP1B1, CYTH3, DDAH1, DEPTOR, DIO2, DKK2, DLGAP4, DOCK4, DSP, DUSP4, DUSP6, EGLN3, EHF, ELAPOR1, EPCAM, ERG, ESR1, ESRP1, ESRP2, FGF1, FIBIN, FIGN, FJX1, FMO1, FOLH1, FOXA1, FPR3, FRAS1, FXYD3, FZD8, GALNT3, GCNT1, GDNF, GOLM1, GPNMB, GPR160, GRAMD2B, GREB1, GREM1, GUCY1A2, H1-2, H2AC6, HAUS2, HEYL, HHIP, HOMER2, HOXB13, HOXB3, HOXC6, HPN, IER5L, IQGAP2, JAM2, KCNE4, KLK2, KLK3, KRT18, LEF1, LEPR, LPL, LRATD1, LRATD2, LRRC32, LRRTM2, MAL2, MB, MCF2L, MCOLN3, MDFIC, MEIOC, MFAP5, MLPH, MYBPC1, MYO5B, MYO5C, NKX3-1, NNMT, NPY, NTM, NUAK1, OR51E1, OR51E2, ORAI2, PCDH17, PCDH7, PDE1A, PDLIM5, PKP2, PLA1A, PLEKHA7, PLPP2, PLXDC1, PODXL, POSTN, PRAC1, PROS1, PROSER2, RAB25, RAB3B, RASEF, RBM47, RERG, RFPL2, RHPN2, RIMS2, RSPO3, RUNX1, SASH1, SATB1, SFRP1, SFRP4, SH3BP5, SIX1, SLC22A3, SLC35E1, SLITRK5, SMCO4, SMIM31, SNCAIP, SORD, SPATS2L, SPDEF, SPON2, ST14, STYK1, SVEP1, TACSTD2, TARP, TBC1D4, THBS4, TM4SF1, TMC5, TMEM178A, TMEM204, TMEM255A, TMSB15A, TPBG, TPD52, TRPM8, TSPAN1, TSTD1, TTC39A, TWIST1, UACA, ZC3H7B, ZG16B, ZNF160, ZNF217, ZNF521, ZNF721

Column: EMMM-12-e11466-s004.xlsx-GeneSets-Tumor_Down_-_Prostate_Cancer_Stroma_-_GSE26910
Caption: microarray data of CAFs or total stroma of various types of human cancer (see **Dataset EV2**)  Dataset EV2  Click here for additional data file
Genes (236): ABCC6, ACTA1, ACTC1, ADAMTS5, ADGRD1, ADGRL3, ADSS1, AGTR1, ALDH1L2, ANGPTL2, ANKDD1A, ANKRD45, AOX1, APBA2, ARHGAP28, ARHGEF9, AS3MT, ASPA, ATAD1, ATP1A2, ATRNL1, B4GALT6, BCO2, BMP2, BMP5, C12orf75, C16orf89, C8orf34, CA14, CA3, CACNA1B, CADPS, CAMK1G, CCDC181, CCDC85A, CD200, CDH10, CENPV, CES1, CFD, CHGB, CHN1, CKM, CLGN, CLXN, CNTN3, COLGALT2, CPAMD8, CXCL13, CYP3A5, DIAPH2, DKK1, DLG2, DNTTIP1, DOCK3, DYNLRB2, EDNRB, EFEMP1, EIF4EBP2, ELANE, ELMOD1, EMB, EMX2, ENTPD3, EPHA7, EPHB1, FABP7, FADS1, FAH, FAM107A, FAM169A, FAS, FBLN1, FBLN7, FBXL2, FBXO2, FERMT1, FGF14, FOXF2, FOXQ1, FXYD6, GATA5, GATA6, GIPC2, GLIS1, GPM6A, GPR155, GSTM2, GSTM3, GSTM5, HAPLN1, HHIPL2, HMGCLL1, HOOK1, HOXD10, HOXD11, HOXD13, HS3ST3A1, HS6ST2, HSPB3, ID4, IDH3A, IGSF1, IL15, IL17D, IMPA2, IP6K3, KCND3, KCNE3, KCNH2, KCNJ3, KCNK3, KCTD14, KL, KLHL14, KRT14, KRT17, L3MBTL4, LARGE1, LASP1NB, LGR6, LIMCH1, LINGO2, LNPK, LRP1B, LRRN1, LSAMP, LY6G6D, MAL, MAP2, MAPK10, MASP1, MCF2, ME1, MLC1, MST1, MSX2, MYO7A, NCAM1, NDNF, NELL2, NRK, NTN4, NTNG1, NTRK1, NTRK3, OCA2, ODAD3, OSBPL6, PAPPA, PCLO, PDE11A, PDE1C, PDE3B, PDE4D, PENK, PEX14, PGAP2, PGF, PKIA, PKIB, PLAC9, PON3, PPARG, PPL, PPP1R1A, PRKAR2B, PRKCA, PRKCB, PRR18, PRSS35, PTGDS, PTGFR, PTGS1, RAB37, RAB40A, RAB9B, RASL12, RBFOX1, RBP1, RBP4, RBPMS2, RGS22, RHOJ, RIMS3, RIPOR3, RNF112, RSPH9, RYR2, S100A4, SBSPON, SEMA3E, SERPINA5, SGCD, SHANK2, SLC38A5, SLC47A1, SLC6A16, SMAD6, SMOC1, SMTNL2, SPATA6, SPECC1, SPMIP6, SPOCK3, SPON1, SSBP2, ST8SIA1, STAC, STARD4, STXBP5L, SYN2, SYT1, SYT9, TBL1X, TBX5, TFPI, TGFB3, THSD7A, TIMP4, TJP2, TMEM100, TMEM108, TMEM158, TMEM200C, TMEM37, TRERF1, TRHDE, TSLP, TVP23A, UNC5C, UQCC2, UTY, VSIG10L, ZNF536, ZNF804A

Column: EMMM-12-e11466-s004.xlsx-GeneSets-Tumor_Up_-_Breast_Cancer_Stroma_-_GSE26910
Caption: microarray data of CAFs or total stroma of various types of human cancer (see **Dataset EV2**)  Dataset EV2  Click here for additional data file
Genes (382): ACOT7, ACTA2, ACTN1, ACTR3, ADAMTS16, ADAMTS17, ADGRE1, ADORA3, ADTRP, AEBP1, ALAD, ALDH1L2, ALOX5AP, ANKH, ANKRD22, ANTXR1, ARMC10, ARSA, ARSI, ASCL2, ASPN, ATOX1, ATP6V0B, ATP6V1D, BACC1, BGN, BHLHE41, BOK, BPGM, BTD, C15orf61, C19orf53, C1QTNF3, C1QTNF6, C3AR1, C3orf80, CADM1, CALM3, CALR, CAPG, CAPZB, CCDC167, CCL11, CCN4, CCPG1, CCR5, CD164, CD24, CD300LF, CD53, CD84, CD86, CDC42EP3, CDCP1, CDH11, CDKN2A, CDKN2B, CELF1, CEMIP, CEP15, CERCAM, CERS6, CHPF, CHST11, CILP2, CLDN1, CLEC5A, CLEC7A, CLTB, CMPK2, COA1, COL10A1, COL11A1, COL12A1, COL1A1, COL5A1, COL8A1, COL8A2, COMP, COPS8, COPZ1, COPZ2, COQ4, CORIN, COX6B1, CTSB, CTSD, CTTN, CX3CR1, CXCL10, CXCL16, CXCR4, CYBB, CYP1B1, CYP26A1, DACT1, DACT3, DAP, DDAH1, DEPDC7, DMAC2L, DNM3, DOK5, DPP3, DPYSL3, DSC2, DUSP4, DYRK2, EDIL3, EFCAB11, EIF4E2, EIF5, ENC1, ENPP1, EPPK1, EPSTI1, EPYC, ERAP1, ERBB3, EVC, F2RL1, FAM110C, FARP1, FBXL22, FBXO32, FCGBP, FCGR3B, FGF18, FGFR2, FHOD3, FICD, FMNL3, FN1, FNDC1, FNTB, FPR1, FZD1, FZD2, GAL3ST4, GALNT1, GALNT10, GALNT6, GJB2, GLIPR1, GLIPR2, GLIS2, GLMP, GNG5, GNPNAT1, GOLM1, GPC1, GPC6, GPR137B, GPR155, GPR68, GPX1, GRN, GRP, GXYLT2, H4C11, HAPSTR1, HAVCR2, HCFC1R1, HK2, HPSE, HS3ST3A1, HSD17B6, IDH2, IFI30, IL1B, IL21R, ILDR2, INF2, INHBA, ITGA11, ITGAV, ITGB5, ITGBL1, JPT1, KANK4, KDELR2, KDELR3, KIAA1217, KIAA1549L, KIF26B, KRT19, LAMP2, LAMP5, LAT2, LEF1, LGALS1, LMO7, LOXL1, LPAR5, LRFN3, LRRC15, LRRC59, LSM10, LY86, MAL2, MARVELD1, MATN3, MFAP2, MICAL2, MIF, MIPEP, MMP1, MMP11, MMP13, MMP9, MNDA, MPZL1, MRPL44, MSRB3, MTCH2, MUC1, MYH9, MYL9, MYO1D, MYO1E, MYO5B, NAAA, NAGA, NDUFA11, NEFH, NEXN, NICOL1, NINJ2, NKX3-2, NLRC3, NNMT, NREP, NRG1, NRIP3, NSD3, NUDT18, NUDT21, OAS2, OLR1, OST4, OTULINL, P4HA3, PAIP2, PALLD, PCDH7, PCLAF, PDGFC, PDLIM5, PDLIM7, PDXK, PDZD11, PFN1, PHLDA2, PHPT1, PIGP, PIK3AP1, PILRA, PKM, PLAUR, PLEK2, PLPP4, PLXDC2, PMEPA1, POGLUT2, PPIB, PPIF, PPP1R13L, PPP1R3C, PRDX4, PTBP3, PTGS1, PTTG1, PXDN, RAB18, RAB31, RABAC1, RABGAP1L, RAP2B, RAP2C, RARRES2, RASGEF1A, RASGRF2, RFLNA, RGS10, RIN2, RNASE6, RSAD2, RUNX1, RUNX2, S100A11, SACK1D, SALL4, SAR1A, SAR1B, SASH3, SCCPDH, SCUBE2, SDC1, SELENOM, SEMA3C, SERTAD4, SFRP2, SGCD, SHISA2, SIGLEC10, SIX4, SLC12A8, SLC16A10, SLC1A3, SLC1A4, SLC24A2, SLC31A1, SLC31A2, SLC38A5, SLC41A2, SLC6A6, SLITRK4, SMCO4, SMYD3, SNX30, SORL1, SPHK1, SPON1, SPP1, SRD5A1, SSR3, ST14, ST3GAL6, ST6GAL2, ST6GALNAC5, STAT1, STC2, STK17A, SUB1, SUGCT, SULF1, SULF2, SUSD6, SWI5, SYNDIG1, TAF10, TAFA5, TAGLN, TBC1D2, TEX11, TGFB3, TIAM2, TIMP3, TMED3, TMEM160, TMEM45A, TMEM52B, TNFSF4, TOR1AIP1, TP53RK, TPGS2, TPM1, TRAPPC5, TREM2, TRIM59, TRPA1, UBE2G1, UBE2QL1, UBFD1, UCHL1, UNC5B, UQCC2, VAMP8, VASH1, VCAN, VDR, VMO1, VPS25, WNT5A, WT1, WWC1, XYLT1, ZBED1, ZBED8L, ZMAT3, ZNF469, ZNF668

Column: EMMM-12-e11466-s004.xlsx-GeneSets-Tumor_Down_-_Breast_Cancer_Stroma_-_GSE26910
Caption: microarray data of CAFs or total stroma of various types of human cancer (see **Dataset EV2**)  Dataset EV2  Click here for additional data file
Genes (379): ABCA6, ABCA8, ABCA9, ABCB5, ABI3BP, ABLIM1, ABLIM3, ACACB, ACKR1, ADAM33, ADAMTS1, ADAMTS15, ADAMTS3, ADAMTS8, ADAMTS9, ADCY4, ADCYAP1R1, ADD3, ADGRD1, ADGRF5, ADGRL4, ADH1B, ADH1C, ADIRF, ADM, AFAP1L1, AIF1L, AKR1C1, AKR1C2, AKR1C3, AMOTL2, ANGPT2, ANGPTL1, ANK2, ANKRD29, ANKRD36, ANXA3, AOC3, AOX1, APOD, APOLD1, AQP1, ARHGAP26, ARHGAP29, ARHGAP6, ARHGEF15, ASPA, ASTN1, ATF3, BCHE, BCO2, BDKRB2, BEND7, BMP2, BOC, BTNL9, C16orf89, C17orf58, C1orf115, C1orf21, C6orf141, CAB39L, CACHD1, CAND2, CAPN6, CARD10, CAV1, CAVIN2, CCDC178, CCL14, CCL21, CCM2L, CCNL1, CD300LG, CD34, CD36, CDC42EP4, CDH5, CDKN1C, CDON, CELF2, CFAP69, CFAP91, CFD, CHRDL1, CIRBP, CLDN5, CLEC3B, CLIC5, CNKSR2, CNKSR3, CNR1, CNTNAP3, COL6A6, COLGALT2, CREB5, CXCL12, CXCL2, CYTL1, CYYR1, DACH1, DCLK1, DEFB124, DENND2A, DIPK2B, DLC1, DLK1, DNASE1L3, DOCK9, DST, DUSP6, EBF1, EBF2, EBF3, ECRG4, ECSCR, EDN1, EDNRB, EFEMP1, EGFR, EGR1, EHBP1, EIF1, EIF5, ELOVL7, EMCN, EMP1, ENOSF1, ENPEP, ENPP2, ENTREP1, EPAS1, ETS2, EXPH5, FABP4, FAM107A, FAM13A, FAM13C, FAM162B, FAM184A, FAM241A, FAM43A, FGD5, FHL1, FIGN, FILIP1, FLT1, FMO2, FOS, FOSB, FREM1, GABRE, GALNT16, GDF10, GIMAP7, GIMAP8, GIPC2, GJA4, GPC3, GPIHBP1, GPM6A, GPR146, GPRC5B, GPX3, GRIA1, GRIA3, GRK5, HECTD1, HLF, HOXD10, HOXD3, HSPB8, HYAL1, IGSF10, IL33, IL6ST, ITGA6, ITGA7, ITGA9, ITIH5, ITM2A, JAM2, JUN, JUND, KANK3, KCNB1, KLF11, KLF2, KLF4, KLF9, KLHL13, KLHL14, KLHL29, LAMA3, LDB2, LDB3, LEPR, LHFPL6, LHX6, LIFR, LNX1, LONRF2, LONRF3, LPL, LRATD2, LRFN5, LRRC70, LRRFIP1, LRRN4CL, LYVE1, MAGI1, MAMDC2, MAOA, MATN2, MBNL2, MCF2L, MCOLN3, MEDAG, MEOX1, MEOX2, MET, MKLN1, MMRN1, MMRN2, MRTFB, MT-ND6, MYC, MYCT1, MYO5C, MYRIP, NAALAD2, NAB1, NAMPT, NAP1L5, NEURL1B, NFIA, NFIB, NKTR, NMNAT2, NOSTRIN, NOVA1, NR2F2, NR4A1, NT5C2, OLFM1, OSR1, P2RY14, PALMD, PAMR1, PCDH9, PCOLCE2, PDE2A, PDE9A, PDK4, PEAR1, PECAM1, PENK, PER1, PGAP1, PGM5, PIK3C2A, PIK3C2B, PKD1L2, PKHD1L1, PKP4, PLAGL1, PLCB1, PLCB4, PLD1, PLP1, PLPPR4, PODXL, POU6F1, PPL, PPP1R9A, PREX2, PRIMA1, PRKAA2, PRRG3, PRXL2A, PTGFR, PTGS2, PTH2R, PTX3, RAB11FIP3, RALGAPA2, RAPGEF3, RASD1, RASSF9, RBP7, REEP1, RELN, RERGL, REV3L, RFX2, RGMA, RHOJ, RHOU, RIMKLB, RIPOR3, ROBO4, RUFY2, RUNDC3B, RUNX1T1, S100A10, S1PR1, SASH1, SCAF4, SCARA5, SCML1, SCN3A, SCN4B, SELP, SEMA3G, SEMA6A, SH3BGRL2, SHANK3, SHE, SLC35G2, SLC7A2, SLIT2, SLIT3, SMAD1, SNCAIP, SNTG2, SOCS2, SOCS3, SOX17, SOX7, SPRY1, SPRY2, SPTBN1, SRPX, STAB2, STARD9, STEAP4, STOX2, SUN1, SVEP1, SYBU, SYNE3, SYNM, SYNPO2, TACR1, TAL1, TDRD6, TEK, TFF3, TFPI, TGFBR3, THBD, THRB, THSD7A, TIE1, TM4SF1, TM4SF18, TMEM132C, TMEM260, TMEM273, TMEM88, TMOD1, TMTC1, TNMD, TNXB, TPPP, TPPP3, TRIM9, TRIO, TRMT9B, TRPM6, TSPAN7, VEGFD, VWCE, VWF, WIF1, WNT11, ZBTB16, ZDHHC14, ZFP36
